Source: Rummagene, which extracts columns of genes from supplementary tables. Genes are given as human symbols even where the study used another organism, and not in the table's order.

Genes (5): C5 C3 C2 C6 C4A
Column: jpr-18-5153.nxml-Table_1-Identifier

Paper: PMC12502976
